Paper: PMC116673
Source: Rummagene, which extracts columns of genes from supplementary tables. Genes are given as human symbols even where the study used another organism, and not in the table's order.

Column: 1471-2105-3-16.nxml--Gene_Symbol
Caption: We start with APAF**1**  Search results for APAF1, using a cutoff score of 0.2DIABLO (SMAC)XKABC3CASP1CASP3BCL2CASP2
Genes (6): CASP2, CASP1, BCL2, CASP3, ABCA3, XK
